Paper: PMC11880515
Gene lists read by software from the paper's tables and supplementary files (Rummagene). Names were converted to human gene symbols, whatever the organism studied; row order is not kept.

Column: 41598_2025_Article_85323.nxml-Table_3-RF
Genes (10): CAVIN2, CD300LG, CENPL, CLEC3B, COL10A1, FXYD1, LIMS2, MMP11, NPR1, VEGFD

Column: 41598_2025_Article_85323.nxml-Table_3-KNN
Genes (10): CAVIN2, CD300LG, CLEC3B, COL10A1, FXYD1, GABRD, IBSP, MME, MMP11, VEGFD

Column: 41598_2025_Article_85323.nxml-Table_3-SVM_L
Genes (10): CAVIN2, CD300LG, CLEC3B, COL10A1, FXYD1, GABRD, IBSP, MMP11, UBE2T, VEGFD

Column: 41598_2025_Article_85323.nxml-Table_3-Common_genes
Genes (7): CAVIN2, CD300LG, CLEC3B, COL10A1, FXYD1, MMP11, VEGFD
